Paper: PMC3757083 (part 1 of 2)
Gene lists read by software from the paper's tables and supplementary files (Rummagene). Names were converted to human gene symbols, whatever the organism studied; row order is not kept.

Column: pgen.1003734.s005.xlsx-GAIN_ALL_v_ALL-Unnamed_8
Caption: been combined here; details by regions are available in Table 2, Table S4, and **Dataset S5**  Protein-coding genes gained or lost in both human and zebrafish MPNSTs.(XLSX)  Click here for additional data file
Genes (714): AASDH AASS ABCC9 ABHD2 ABRA ACAN ACSBG1 ACTL6B ADAM10 ADCK2 ADCK5 ADCY1 ADCY8 ADGRB1 ADPGK AEBP1 AEN AFMID AGO2 AGR3 AHCYL2 AHR AKAP1 AKAP13 AKAP9 AKR1B10 ANGPT1 ANKIB1 ANKMY2 ANLN ANPEP ANXA2 AP3B2 AP3S2 AP4E1 AP4M1 APBA1 ARF5 ARHGAP39 ARID3B ARL4A ARMC1 ARMC10 ARPP19 ASAP1 ASB15 ASB4 ASNS ASPSCR1 ATOSA ATP6V0E2 ATP6V1C1 ATP6V1F ATP8B4 AUTS2 AZIN1 B4GALNT2 BAALC BBS4 BCL2L10 BCL7B BET1 BIRC5 BNIP2 BORCS5 BPGM BZW2 C12orf57 C1GALT1 CA12 CACNA1C CACNA2D1 CACNA2D4 CADPS2 CALCR CALD1 CALML4 CALU CAMK2B CANT1 CASD1 CAV1 CAV2 CBLL1 CBX3 CCDC126 CCDC136 CCDC146 CCDC33 CCDC77 CCL24 CCM2 CCN4 CCND2 CD36 CDCA7L CDH24 CDK6 CDKN1B CEP135 CEP152 CEP41 CHCHD3 CHD4 CHRAC1 CHRM2 CIB1 CIB2 CIBAR1 CLCN1 CLEC4E CLN6 CLOCK CLPX CLTC CLXN CMAS CNOT2 CNOT4 CNTN1 COL14A1 COL1A2 COL28A1 COMMD4 COPS2 CORO2B COX5A CPA1 CPA2 CPEB1 CPLX3 CPM CPSF1 CRABP1 CRACD CREB5 CREBL2 CRH CSK CSMD3 CSPG4 CTHRC1 CUEDC1 CYCS CYP11A1 CYP19A1 CYP51A1 DAPK2 DBNL DCP1B DCUN1D4 DDX56 DENND3 DEPTOR DET1 DGAT1 DGKB DLD DLX5 DLX6 DMXL2 DNAJB9 DNAJC30 DNAJC5 DOCK4 DUSP16 DUSP26 DYRK4 EDC3 EEPD1 EFCAB10 EIF3E EIF3H EIF4A3 ELMO1 ENO2 ENPP7 EPHB4 EPS8 EPX ERC1 ETFA ETFRF1 ETNK1 ETV6 EVX1 EXOC1 EXOC4 EXT1 FAM131B FAM133B FAM135B FAM185A FAM20C FAM221A FAM3C FAM91A1 FANCI FBXL13 FBXL14 FBXL6 FEM1B FERD3L FERRY3 FEZF1 FGF6 FGL2 FIP1L1 FKBP9 FLNC FOXB1 FRS2 FTSJ3 FURIN GABPB1 GALK2 GALNT8 GATAD1 GCC1 GCNT3 GDF6 GEM GGCT GGH GIGYF1 GIMAP7 GIMAP8 GLCCI1 GLCE GLDN GNAI1 GNB3 GNB5 GNGT1 GOLT1B GPNMB GPR19 GPR20 GPR22 GPR37 GRAMD2A GRB10 GRHL2 GRINA GRM3 GRM8 GRN GSAP GSDME GSX2 GTF2IRD2B GXYLT1 H2AZ2 H4C16 HAPLN3 HBP1 HCN4 HDAC9 HEBP1 HEPACAM2 HEXA HEY1 HGF HGH1 HGSNAT HIBADH HIF1A HIPK2 HLF HMG20A HOXA1 HOXA13 HOXA3 HOXA5 HOXB9 HSF1 HYAL4 HYCC1 HYKK ICE2 IDH3A IFFO1 IGDCC3 IGF2BP3 IGFBP1 IGFBP3 IMMP2L ING4 INTS13 INTS2 INTS8 IQUB IRAG2 IREB2 IRF5 ISL2 ISLR2 ITGA11 ITGB8 JAZF1 KBTBD13 KCNA1 KCNJ8 KCNK9 KCTD7 KDM7A KDR KIF21A KIT KLHDC10 KLHL38 KLHL7 KMT2C KMT2E KPNA2 KPNB1 KRAS KRIT1 LACTB LAMB1 LAMTOR4 LAPTM4B LARP6 LDHB LEO1 LHFPL3 LINGO1 LIPC LMOD2 LNX1 LRATD2 LRGUK LRP12 LRP6 LRRC10 LRRC17 LRRC23 LRRC4 LRRC61 LRRC66 LRRC69 LRRK2 LRRN3 LRTM2 LTBR LYSMD2 MAF1 MAFA MAFG MAGI2 MAMDC2 MAN2A2 MAN2C1 MANSC1 MAPK15 MAPK6 MATCAP2 MDH2 MDM2 MED13 MED30 MEOX2 MEPCE MESP2 MEST MET MFGE8 MINAR1 MNX1 MPI MRPS24 MRPS28 MRPS35 MSI2 MTDH MTERF1 MTERF3 MTURN MYO5A MYO9A MYT1 NAMPT NAPEPLD NCALD NDRG1 NDUFA9 NDUFB2 NECAB1 NECAP1 NEIL1 NEO1 NFE2L1 NFE2L3 NME2 NMU NOBOX NOTUM NPB NPEPPS NPTN NPTX1 NPY NRCAM NRF1 NRG1 NRIP1 NSUN5 NTAQ1 NTRK3 NUDCD1 NUDCD3 NUP107 NUP42 NXPH1 OAZ2 OGDH ONECUT1 OPN1SW OPRL1 ORC5 OSBPL3 OTUD6B OXR1 PABPC1 PAG1 PAICS PALS2 PARP10 PARP16 PARP6 PAX4 PCMTD1 PCMTD2 PCOLCE PCYT2 PDGFA PDGFRA PDK2 PDK4 PDP1 PDZRN4 PEAK1 PEX1 PHF14 PHTF2 PI15 PIK3CG PIP4P2 PIP5K1B PKHD1L1 PKM PLAG1 PLEC PLEKHG3 PLOD3 PLXNA4 PMP2 PNPLA8 POFUT3 POLG POLM POLR1F POLR2K POM121 POR POT1 PPAT PPIA PPIB PPM1E PPP1R3A PPP1R9A PRKAR2B PRPF6 PRR11 PRSS1 PRTG PSMA2 PSMA4 PSMB11 PSMC2 PTDSS1 PTHLH PTP4A3 PTPN12 PTPN9 PTPRO PTPRZ1 PTRH2 PURB PURG PUS7 PYCR1 RAB19 RABGEF1 RAD21 RAD51C RAD52 RAP1B RAPGEF5 RASL11B RASSF8 RBM48 RBPMS2 RCCD1 RECQL4 RERG RGS19 RHBDD2 RHCG RIDA RIMS2 RLBP1 RNF122 RNF139 RNF170 RNF19A RNFT1 RORA RP9 RPA3 RPL30 RPL8 RPLP1 RPS17 RPS27L RPS6KB1 RRM2B RSL24D1 RUNX1T1 SACK1H SAMD10 SAMD12 SAMD9L SAMTOR SAXO6 SCAMP2 SCAMP5 SCAPER SCFD2 SCG3 SCIN SCRN2 SDC2 SDCBP SDHAF3 SDR16C5 SEM1 SEMA3C SEMA3D SEMA7A SEPTIN7 SGCB SGCE SGSH SH2D7 SH3GL3 SHH SIN3A SIRT7 SKA2 SKIC8 SLA SLC13A1 SLC15A5 SLC25A13 SLC25A32 SLC26A11 SLC26A5 SLC27A2 SLC2A13 SLC2A4RG SLC30A8 SLC35B4 SLC35E3 SLC37A3 SLC39A4 SLC45A4 SLC6A13 SLC7A7 SMC5 SMG8 SMO SNAI2 SND1 SNUPN SNX1 SNX10 SNX13 SNX22 SNX33 SOSTDC1 SOX18 SP2 SP4 SP8 SPAG1 SPAM1 SPATA18 SQLE SRD5A3 SRPK2 ST3GAL1 ST8SIA1 STK3 STK38L STMN2 STOML1 STRA6 STYK1 STYXL1 SV2B SYNGR2 SYPL1 TAC1 TATDN1 TAX1BP1 TBC1D2B TBL2 TCEA2 TEAD4 TES TEX14 TEX15 TFPI2 THSD7A TICRR TIGAR TIMP2 TIPE3 TJP2 TK1 TLN2 TM6SF1 TMC6 TMED4 TMEM106B TMEM165 TMEM168 TMEM196 TMEM248 TMEM266 TMEM60 TMEM64 TMEM65 TMEM74 TMOD2 TNFRSF11B TNFRSF1A TNPO3 TNS3 TOMM7 TPD52 TPD52L2 TPI1 TPM1 TRA2A TRAM1 TRAPPC9 TRHR TRIB1 TRIM25 TRIM37 TRIM55 TRIQK TRPS1 TSPAN13 TSPAN33 TWIST1 UBE2H UBE2Q2 UBL7 UCKL1 UMAD1 UNC45A UQCRB URGCP USP3 USP46 UTP18 UTP23 VDAC3 VEZF1 VPS28 VPS50 VWC2 VWDE WASL WIPF3 WNK1 WRN YAF2 YKT6 YPEL2 YWHAG YWHAZ ZBTB10 ZBTB46 ZC3HAV1 ZC3HC1 ZCRB1 ZFAND5 ZFPM2 ZFTRAF1 ZGPAT ZMIZ2 ZNF277 ZNF384 ZNF609 ZNF704 ZNF706 ZNF800 ZNRF2 ZP3

Column: pgen.1003734.s005.xlsx-GAIN_ALL_v_ALL-Unnamed_9
Genes (716): AASDH AASS ABCC9 ABHD2 ABRA ACAN ACSBG1 ACTL6B ADAM10 ADCK2 ADCK5 ADCY1 ADCY8 ADGRB1 ADPGK AEBP1 AEN AFMID AGO2 AGR3 AHCYL2 AHR AKAP1 AKAP13 AKAP9 AKR1B10 ANGPT1 ANKIB1 ANKMY2 ANLN ANPEP ANXA2 AP3B2 AP3S2 AP4E1 AP4M1 APBA1 ARF5 ARHGAP39 ARID3B ARL4A ARMC1 ARMC10 ARPP19 ASAP1 ASB15 ASB4 ASNS ASPSCR1 ATOSA ATP6V0E2 ATP6V1C1 ATP6V1F ATP8B4 AUTS2 AZIN1 B4GALNT2 BAALC BBS4 BCL2L10 BCL7B BET1 BIRC5 BNIP2 BOP1 BORCS5 BPGM BZW2 C12orf57 C1GALT1 CA12 CACNA1C CACNA2D1 CACNA2D4 CADPS2 CALCR CALD1 CALML4 CALU CAMK2B CANT1 CASD1 CAV1 CAV2 CBLL1 CBX3 CCDC126 CCDC136 CCDC146 CCDC33 CCDC77 CCL24 CCM2 CCN4 CCND2 CD36 CDCA7L CDH24 CDK6 CDKN1B CEP135 CEP152 CEP41 CHCHD3 CHD4 CHRAC1 CHRM2 CIB1 CIB2 CIBAR1 CLCN1 CLEC4E CLN6 CLOCK CLPX CLTC CLXN CMAS CNOT2 CNOT4 CNTN1 COL14A1 COL1A2 COL28A1 COMMD4 COPS2 CORO2B COX5A CPA1 CPA2 CPEB1 CPLX3 CPM CPSF1 CRABP1 CRACD CREB5 CREBL2 CRH CSK CSMD3 CSPG4 CTHRC1 CUEDC1 CUX1 CYCS CYP11A1 CYP19A1 CYP51A1 DAPK2 DBNL DCP1B DCUN1D4 DDX56 DENND3 DEPTOR DET1 DGAT1 DGKB DLD DLX5 DLX6 DMXL2 DNAJB9 DNAJC30 DNAJC5 DOCK4 DUSP16 DUSP26 DYRK4 EDC3 EEPD1 EFCAB10 EIF3E EIF3H EIF4A3 ELMO1 ENO2 ENPP7 EPHB4 EPS8 EPX ERC1 ETFA ETFRF1 ETNK1 ETV6 EVX1 EXOC1 EXOC4 EXT1 FAM131B FAM133B FAM135B FAM185A FAM20C FAM221A FAM3C FAM91A1 FANCI FBXL13 FBXL14 FBXL6 FEM1B FERD3L FERRY3 FEZF1 FGF6 FGL2 FIP1L1 FKBP9 FLNC FOXB1 FRS2 FTSJ3 FURIN GABPB1 GALK2 GALNT8 GATAD1 GCC1 GCNT3 GDF6 GEM GGCT GGH GIGYF1 GIMAP7 GIMAP8 GLCCI1 GLCE GLDN GNAI1 GNB3 GNB5 GNGT1 GOLT1B GPNMB GPR19 GPR20 GPR22 GPR37 GRAMD2A GRB10 GRHL2 GRINA GRM3 GRM8 GRN GSAP GSDME GSX2 GTF2IRD2B GXYLT1 H2AZ2 H4C16 HAPLN3 HBP1 HCN4 HDAC9 HEBP1 HEPACAM2 HEXA HEY1 HGF HGH1 HGSNAT HIBADH HIF1A HIPK2 HLF HMG20A HOXA1 HOXA13 HOXA3 HOXA5 HOXB9 HSF1 HYAL4 HYCC1 HYKK ICE2 IDH3A IFFO1 IGDCC3 IGF2BP3 IGFBP1 IGFBP3 IMMP2L ING4 INTS13 INTS2 INTS8 IQUB IRAG2 IREB2 IRF5 ISL2 ISLR2 ITGA11 ITGB8 JAZF1 KBTBD13 KCNA1 KCNJ8 KCNK9 KCTD7 KDM7A KDR KIF21A KIT KLHDC10 KLHL38 KLHL7 KMT2C KMT2E KPNA2 KPNB1 KRAS KRIT1 LACTB LAMB1 LAMTOR4 LAPTM4B LARP6 LDHB LEO1 LHFPL3 LINGO1 LIPC LMOD2 LNX1 LRATD2 LRGUK LRP12 LRP6 LRRC10 LRRC17 LRRC23 LRRC4 LRRC61 LRRC66 LRRC69 LRRK2 LRRN3 LRTM2 LTBR LYSMD2 MAF1 MAFA MAFG MAGI2 MAMDC2 MAN2A2 MAN2C1 MANSC1 MAPK15 MAPK6 MATCAP2 MDH2 MDM2 MED13 MED30 MEOX2 MEPCE MESP2 MEST MET MFGE8 MINAR1 MNX1 MPI MRPS24 MRPS28 MRPS35 MSI2 MTDH MTERF1 MTERF3 MTURN MYO5A MYO9A MYT1 NAMPT NAPEPLD NCALD NDRG1 NDUFA9 NDUFB2 NECAB1 NECAP1 NEIL1 NEO1 NFE2L1 NFE2L3 NME1-NME2 NMU NOBOX NOTUM NPB NPBWR1 NPEPPS NPTN NPTX1 NPY NR2E3 NRCAM NRF1 NRG1 NRIP1 NSUN5 NTAQ1 NTRK3 NUDCD1 NUDCD3 NUP107 NUP42 NXPH1 OAZ2 OGDH ONECUT1 OPN1SW OPRL1 ORC5 OSBPL3 OTUD6B OXR1 PABPC1 PAG1 PAICS PARP10 PARP16 PARP6 PAX4 PCMTD1 PCMTD2 PCOLCE PCYT2 PDGFA PDGFRA PDK2 PDK4 PDP1 PDZRN4 PEX1 PHF14 PHTF2 PI15 PIK3CG PIP4P2 PIP5K1B PKHD1L1 PKM PLAG1 PLEC PLEKHG3 PLOD3 PLXNA4 PMP2 PNPLA8 POFUT3 POLG POLM POLR1F POLR2K POM121 POR POT1 PPAT PPIA PPIB PPM1E PPP1R3A PPP1R9A PRKAR2B PRPF6 PRR11 PRSS1 PRTG PSMA2 PSMA4 PSMB11 PSMC2 PTDSS1 PTHLH PTP4A3 PTPN12 PTPN9 PTPRO PTPRZ1 PTRH2 PURB PURG PUS7 PYCR1 RAB19 RABGEF1 RAD21 RAD51C RAD52 RAP1B RAPGEF5 RASL11B RASSF8 RBM48 RBPMS2 RCCD1 RECQL4 RERG RGS19 RHBDD2 RHCG RIDA RIMS2 RLBP1 RNF122 RNF139 RNF170 RNF19A RNFT1 RORA RP9 RPA3 RPL30 RPL8 RPLP1 RPS27L RPS6KB1 RRM2B RSL24D1 RTEL1 RUNX1T1 SACK1H SAMD10 SAMD12 SAMD9L SAMTOR SAXO6 SCAMP2 SCAMP5 SCAPER SCFD2 SCG3 SCIN SCRN2 SCX SDC2 SDCBP SDHAF3 SDR16C5 SEMA3C SEMA3D SEMA7A SEPTIN7 SGCB SGCE SGSH SH2D7 SH3GL3 SHH SIN3A SIRT7 SKA2 SKIC8 SLA SLC13A1 SLC15A5 SLC25A13 SLC25A32 SLC26A11 SLC26A5 SLC27A2 SLC2A13 SLC2A4RG SLC30A8 SLC35B4 SLC35E3 SLC37A3 SLC39A4 SLC45A4 SLC6A13 SLC7A7 SMC5 SMG8 SMO SNAI2 SND1 SNUPN SNX1 SNX10 SNX13 SNX22 SNX33 SOSTDC1 SOX18 SP2 SP4 SP8 SPAG1 SPAM1 SPATA18 SPESP1 SQLE SRD5A3 SRPK2 ST3GAL1 ST8SIA1 STK3 STK38L STMN2 STOML1 STRA6 STYK1 STYXL1 SV2B SYNGR2 SYPL1 TAC1 TATDN1 TAX1BP1 TBC1D2B TBL2 TCEA2 TEAD4 TES TEX14 TEX15 TFPI2 THSD7A TICRR TIGAR TIMP2 TIPE3 TJP2 TK1 TLN2 TM6SF1 TMC6 TMED4 TMEM106B TMEM165 TMEM168 TMEM196 TMEM248 TMEM266 TMEM60 TMEM64 TMEM65 TMEM74 TMOD2 TNFRSF11B TNFRSF1A TNPO3 TNS3 TOMM7 TPD52 TPD52L2 TPI1 TPM1 TRA2A TRAM1 TRAPPC9 TRHR TRIB1 TRIM25 TRIM37 TRIM55 TRIQK TRPS1 TSPAN13 TSPAN33 TWIST1 UBE2H UBE2Q2 UBL7 UCKL1 UNC45A UQCRB URGCP USP3 USP46 UTP18 UTP23 VDAC3 VEZF1 VPS28 VPS50 VWC2 VWDE WASL WIPF3 WNK1 WRN YAF2 YKT6 YPEL2 YWHAG YWHAZ ZBTB10 ZBTB46 ZC3HAV1 ZC3HC1 ZCRB1 ZFAND5 ZFPM2 ZFTRAF1 ZGPAT ZMIZ2 ZNF277 ZNF384 ZNF609 ZNF704 ZNF706 ZNF800 ZNRF2 ZP3

Column: pgen.1003734.s005.xlsx-GAIN_focal_v_focal-Unnamed_8; pgen.1003734.s005.xlsx-GAIN_focal_v_focal-Unnamed_9
Genes (34): AASDH CEP135 CLOCK CNTN1 CPM CRACD DCUN1D4 EXOC1 FIP1L1 GSX2 GXYLT1 HIF1A KDR KIT LNX1 LRRC66 MDM2 NMU NUP107 PAICS PDGFRA PDZRN4 PPAT RASL11B SAXO6 SCFD2 SGCB SLC35E3 SPATA18 SRD5A3 TMEM165 USP46 YAF2 ZCRB1

Column: pgen.1003734.s005.xlsx-GAIN_focal_Dr_v_ALL_Hs-Unnamed_8
Genes (190): AASDH ABCC9 ABHD2 ACAN ACSBG1 AEN AHCYL2 AKAP13 AKR1B10 ANPEP AP3S2 ARMC10 ARPP19 ATOSA ATP6V1F BCL2L10 BORCS5 BPGM CA12 CACNA1C CACNA2D1 CACNA2D4 CALD1 CALU CAV1 CAV2 CBLL1 CCDC146 CCDC33 CCL24 CCND2 CD36 CEP135 CEP41 CHCHD3 CHRM2 CIB2 CLOCK CMAS CNOT4 CNTN1 COMMD4 CPA1 CPA2 CPLX3 CPM CRACD CSK CYP11A1 CYP19A1 DCP1B DCUN1D4 DET1 DLD DMXL2 DNAJB9 DOCK4 DYRK4 EDC3 EFCAB10 ENPP7 ERC1 ETFRF1 EXOC1 EXOC4 FAM185A FAM3C FBXL13 FBXL14 FERRY3 FGF6 FGL2 FIP1L1 GALNT8 GCC1 GLDN GNAI1 GNB5 GRM8 GSAP GSX2 GXYLT1 HAPLN3 HEXA HGF HIF1A IDH3A IMMP2L INTS13 IRF5 ISLR2 KCNA1 KCNJ8 KDM7A KDR KIT KLHDC10 KMT2E KRAS LAMB1 LAMTOR4 LEO1 LHFPL3 LNX1 LRGUK LRRC17 LRRC4 LRRC61 LRRC66 LRRN3 LRTM2 LYSMD2 MAGI2 MAN2C1 MAPK6 MDM2 MESP2 MEST MET MFGE8 MNX1 MYO5A NAPEPLD NDUFA9 NDUFB2 NEIL1 NMU NRCAM NRF1 NTRK3 NUP107 ONECUT1 OPN1SW ORC5 PAICS PAX4 PDGFRA PDZRN4 PLXNA4 PNPLA8 POT1 PPAT PPP1R3A PRSS1 PSMC2 RAD52 RASL11B RASSF8 RLBP1 RNF170 SAMTOR SAXO6 SCFD2 SCG3 SEMA3C SEMA7A SEPTIN7 SGCB SH3GL3 SHH SLC26A5 SLC35E3 SMO SND1 SPATA18 SRD5A3 STK38L STOML1 STRA6 SV2B TBC1D2B TES TIGAR TIPE3 TMEM165 TMEM168 TMEM60 TMOD2 TNPO3 TSPAN33 UBE2H USP3 USP46 WNK1 YAF2 YWHAZ ZC3HC1 ZCRB1 ZNF277 ZNF800

Column: pgen.1003734.s005.xlsx-GAIN_focal_Dr_v_ALL_Hs-Unnamed_9
Genes (191): AASDH ABCC9 ABHD2 ACAN ACSBG1 AEN AHCYL2 AKAP13 AKR1B10 ANPEP AP3S2 ARMC10 ARPP19 ATOSA ATP6V1F BCL2L10 BORCS5 BPGM CA12 CACNA1C CACNA2D1 CACNA2D4 CALD1 CALU CAV1 CAV2 CBLL1 CCDC146 CCDC33 CCL24 CCND2 CD36 CEP135 CEP41 CHCHD3 CHRM2 CIB2 CLOCK CMAS CNOT4 CNTN1 COMMD4 CPA1 CPA2 CPLX3 CPM CRACD CSK CYP11A1 CYP19A1 DCP1B DCUN1D4 DET1 DLD DMXL2 DNAJB9 DOCK4 DYRK4 EDC3 EFCAB10 ENPP7 ERC1 ETFRF1 EXOC1 EXOC4 FAM185A FAM3C FBXL13 FBXL14 FERRY3 FGF6 FGL2 FIP1L1 GALNT8 GCC1 GLDN GNAI1 GNB5 GRM8 GSAP GSX2 GXYLT1 HAPLN3 HEXA HGF HIF1A IDH3A IMMP2L INTS13 IRF5 ISLR2 KCNA1 KCNJ8 KDM7A KDR KIT KLHDC10 KMT2E KRAS LAMB1 LAMTOR4 LEO1 LHFPL3 LNX1 LRGUK LRRC17 LRRC4 LRRC61 LRRC66 LRRN3 LRTM2 LYSMD2 MAGI2 MAN2C1 MAPK6 MDM2 MESP2 MEST MET MFGE8 MNX1 MYO5A NAPEPLD NDUFA9 NDUFB2 NEIL1 NMU NR2E3 NRCAM NRF1 NTRK3 NUP107 ONECUT1 OPN1SW ORC5 PAICS PAX4 PDGFRA PDZRN4 PLXNA4 PNPLA8 POT1 PPAT PPP1R3A PRSS1 PSMC2 RAD52 RASL11B RASSF8 RLBP1 RNF170 SAMTOR SAXO6 SCFD2 SCG3 SEMA3C SEMA7A SEPTIN7 SGCB SH3GL3 SHH SLC26A5 SLC35E3 SMO SND1 SPATA18 SRD5A3 STK38L STOML1 STRA6 SV2B TBC1D2B TES TIGAR TIPE3 TMEM165 TMEM168 TMEM60 TMOD2 TNPO3 TSPAN33 UBE2H USP3 USP46 WNK1 YAF2 YWHAZ ZC3HC1 ZCRB1 ZNF277 ZNF800

Column: pgen.1003734.s005.xlsx-GAIN_ALL_Dr_v_focal_Hs-Unnamed_8
Genes (88): AASDH AGR3 AHR ANKMY2 APBA1 BZW2 CDH24 CEP135 CLOCK CNOT2 CNTN1 CPM CRACD DCUN1D4 DGKB DNAJC5 DUSP26 EXOC1 FERD3L FIP1L1 FRS2 GSX2 GXYLT1 HDAC9 HIF1A ITGB8 KDR KIF21A KIT LNX1 LRRC10 LRRC66 LRRK2 MAMDC2 MDM2 MEOX2 MYT1 NMU NRG1 NRIP1 NUP107 OPRL1 PAICS PCMTD2 PDGFRA PDZRN4 PIP5K1B PLEKHG3 POFUT3 POLR1F PPAT PRPF6 PSMB11 PURG RAP1B RASL11B RGS19 RNF122 SAMD10 SAXO6 SCFD2 SGCB SLC2A13 SLC2A4RG SLC35E3 SLC7A7 SMC5 SNX13 SOSTDC1 SOX18 SPATA18 SRD5A3 TCEA2 TEX15 TJP2 TMEM165 TMEM196 TPD52L2 TSPAN13 TWIST1 UCKL1 USP46 WRN YAF2 ZBTB46 ZCRB1 ZFAND5 ZGPAT

Column: pgen.1003734.s005.xlsx-GAIN_ALL_Dr_v_focal_Hs-Unnamed_9
Genes (89): AASDH AGR3 AHR ANKMY2 APBA1 BZW2 CDH24 CEP135 CLOCK CNOT2 CNTN1 CPM CRACD DCUN1D4 DGKB DNAJC5 DUSP26 EXOC1 FERD3L FIP1L1 FRS2 GSX2 GXYLT1 HDAC9 HIF1A ITGB8 KDR KIF21A KIT LNX1 LRRC10 LRRC66 LRRK2 MAMDC2 MDM2 MEOX2 MYT1 NMU NRG1 NRIP1 NUP107 OPRL1 PAICS PCMTD2 PDGFRA PDZRN4 PIP5K1B PLEKHG3 POFUT3 POLR1F PPAT PRPF6 PSMB11 PURG RAP1B RASL11B RGS19 RNF122 RTEL1 SAMD10 SAXO6 SCFD2 SGCB SLC2A13 SLC2A4RG SLC35E3 SLC7A7 SMC5 SNX13 SOSTDC1 SOX18 SPATA18 SRD5A3 TCEA2 TEX15 TJP2 TMEM165 TMEM196 TPD52L2 TSPAN13 TWIST1 UCKL1 USP46 WRN YAF2 ZBTB46 ZCRB1 ZFAND5 ZGPAT

Column: pgen.1003734.s005.xlsx-LOSS_ALL_v_ALL-Unnamed_8
Genes (1399): AASDHPPT ABCA4 ABCC2 ABCD3 ABCG4 ABHD10 ABHD15 ABHD3 ABI1 ABR ABRAXAS2 ABTB1 ACAA2 ACAD11 ACAD8 ACADM ACBD5 ACKR4 ACOT11 ACOT7 ACSL4 ADAM12 ADAM28 ADAMTS15 ADAMTS3 ADAMTS8 ADARB2 ADCYAP1 ADD3 ADGRA2 ADGRL2 ADO ADORA2A ADORA2B ADPRS ADRA1A ADRB1 AFG3L2 AGBL4 AGL AGTR2 AHCYL1 AHNAK AIFM1 AIFM3 AIPL1 AJAP1 AK4 AK5 AKAP10 AKR1A1 ALCAM ALDH3A2 ALDOC ALG14 ALG6 ALG9 ALOX5 ALX3 AMIGO1 AMOT AMOTL1 AMPD1 AMPD2 AMY2A ANAPC15 ANGPTL7 ANK3 ANKEF1 ANKFY1 ANKK1 ANKRD1 ANKRD11 ANKRD12 ANKRD13B ANKRD49 ANTXR2 ANXA3 AP1AR AP1B1 AP1G1 AP2B1 APBB1IP APCDD1 APLNR APOA4 APOL3 APOOL APRT AQP3 ARAP1 ARCN1 ARFIP2 ARHGAP12 ARHGAP20 ARHGAP21 ARHGAP28 ARHGAP29 ARHGAP31 ARHGAP32 ARHGEF10 ARHGEF12 ARHGEF15 ARHGEF16 ARK2C ARMC3 ARMH1 ARRB1 ARVCF AS3MT ASAP3 ASB13 ASCC2 ASPA ASPHD2 ATAD1 ATG16L2 ATM ATOH1 ATOSB ATP1B2 ATP2A3 ATP5IF1 ATP5MG ATP5PB ATP6V0B ATP6V1A ATP6V1B2 ATXN7L2 B4GALT2 B4GALT4 BACE1 BAMBI BCAR3 BCAS2 BCL10 BCL2 BCO2 BCR BEND5 BEST4 BFSP2 BICC1 BIN3 BKGD BLMH BLNK BLTP2 BMI1 BMP1 BMP2K BMP3 BMPR1B BNIP3 BNIP3L BOC BORCS6 BRWD3 BTG4 C10orf67 C11orf65 C18orf63 C1QBP C1QL3 C1QTNF12 C1orf174 C22orf39 C2CD2L C2CD3 C8A C8B C8orf74 CABIN1 CABP7 CACHD1 CACNB2 CADM1 CAMK2N1 CAMKK1 CAPN1 CAPZA1 CASR CBL CBLN1 CBLN2 CC2D1B CCBE1 CCDC117 CCDC15 CCDC157 CCDC178 CCDC18 CCDC191 CCDC24 CCDC42 CCDC6 CCL11 CCL19 CCL2 CCL21 CCN1 CCNY CCSER1 CCSER2 CD226 CD53 CD80 CDC14A CDC20 CDC42EP2 CDC45 CDC7 CDCA2 CDCP2 CDH7 CDK1 CDKN2C CDS1 CDV3 CELA2A CELF4 CENATAC CENPV CEP104 CEP164 CEP295 CEP57 CEPT1 CFAP276 CFAP299 CFAP57 CFAP68 CFAP74 CH25H CHEK2 CHMP5 CHMP7 CHORDC1 CHRNA2 CHRNE CHST15 CIDEA CIP2A CLCA2 CLCA4 CLCN6 CLDN19 CLDN22 CLDN5 CLEC10A CLIC4 CLN8 CLPB CLUH CLUL1 CMPK1 CNKSR1 CNN3 CNNM2 CNOT6L COG7 COL11A1 COL24A1 COL4A6 COLEC12 COMMD3 COMMD9 COMT COQ2 COX4I1 CPD CPLX4 CPOX CPT1A CPT2 CPTP CREM CRK CRY2 CRYAB CRYBA1 CRYBB1 CRYBB3 CRYZ CSDE1 CSF1 CSGALNACT1 CTBP2 CTDNEP1 CTSB CTSC CTTNBP2NL CUBN CUL2 CUL5 CUZD1 CWC15 CWF19L1 CWF19L2 CXCL10 CXCL11 CXXC1 CYB561A3 CYB5A CYB5D2 CYP26C1 CZIB DAB1 DCC DCHS1 DCLK1 DCLRE1B DDX20 DENND2C DENND2D DEPDC1 DERL2 DERL3 DFFB DGAT2 DGCR6 DGCR8 DHCR7 DHRS12 DHRS13 DHX32 DHX33 DIO1 DIP2C DIPK1A DIPK1C DISP3 DIXDC1 DLG4 DLGAP1 DLGAP2 DMAP1 DMBT1 DMBX1 DMRT1 DMRT2 DMRT3 DMRTA2 DNAAF6 DNAJB4 DNAJB5 DNAJC1 DNAJC13 DNAJC6 DNTTIP2 DOCK5 DOCK8 DOK2 DOK6 DPAGT1 DPF2 DPH1 DPYD DPYSL2 DRAM2 DRC12 DRD2 DRD3 DSCAML1 DSEL DSG2 DTNA DTX3L DYNC2H1 DYNLT5 E2F2 EBF2 EBF3 EBNA1BP2 ECD EDA EDRF1 EEF1AKMT2 EEIG2 EFCAB7 EFHD2 EGR2 EGR3 EIF2B3 EIF4A1 EIF4E EIF5A ELAC1 ELAPOR1 ELAVL4 ELOVL1 EMC6 EMILIN2 ENDOD1 ENKUR ENO4 ENTPD4 EPB41L3 EPC1 EPG5 EPHB1 EPHX2 EPS15 EPS8L3 ERAL1 ERCC6L ERICH1 ERICH3 ERLIN2 ESAM ESCO1 ESPN EVI5 EWSR1 EXO5 EXTL2 F3 FAF1 FAM107B FAM111A FAM13A FAM149B1 FAM151A FAM162A FAM167A FAM181B FAM219A FAM222B FAM47E FAM76B FANCG FAS FAT3 FBXO15 FBXO3 FDX1 FDXACB1 FEN1 FERMT3 FGF17 FGF5 FGFBP3 FGGY FHAD1 FHDC1 FHIP2B FLOT2 FLRT1 FMR1 FNBP1L FNDC3A FNDC7 FOLR2 FOXD3 FOXD4 FOXN1 FOXO6 FOXR1 FRAS1 FREM2 FRRS1 FTH1 FUBP1 FXYD6 FZD3 FZD4 FZD8 GAB2 GABARAP GABRD GAD2 GADD45A GAL3ST1 GALE GANAB GAS2L1 GATA2 GBP1 GBP3 GC GCLM GDPD5 GEMIN4 GFI1 GFRA2 GGT1 GGT6 GIT1 GJA9 GJB1 GJB3 GJB4 GJD4 GLDC GLIPR2 GLIS1 GLIS3 GLMN GLOD4 GLRA3 GNAL GNAT2 GNB1 GNB1L GNG12 GNG5 GOSR1 GOT1 GP1BB GPAM GPAT3 GPC5 GPR153 GPR158 GPR26 GPR61 GPR83 GPS2 GPSM2 GPT2 GRAMD1C GREB1L GRHL3 GRIA3 GRIA4 GRID1 GRID2 GRIK4 GRK5 GRM5 GRSF1 GSC2 GSTM3 GTF2B GTPBP4 GUCA1C GUCD1 GUCY1A2 GUCY2F H1-0 HECTD3 HEPACAM HEPHL1 HES2 HES3 HES7 HFM1 HGD HIC1 HINFP HIRA HMBOX1 HMGB2 HMGCL HMX3 HOATZ HPS4 HS2ST1 HSCB HSD17B12 HSPA12A HSPA4L HSPA8 HTR1D HTR7 HTRA1 ID3 IDI1 IFI44 IFI44L IFIT1 IFIT5 IFITM3 IFT20 IFT25 IFT57 IFT74 IGBP1 IGLL5 IGSF11 IGSF9B IKZF5 IL13RA2 IMPA2 IMPG2 INA INKA2 INPP5A INPP5J INPPL1 INS INSYN2A IPO13 ISM1 ITGAE ITGB1 JADE1 JAK1 JAK2 JAM3 JCAD JMJD1C JUN KANK1 KAT5 KAZALD1 KAZN KBTBD11 KBTBD3 KCNAB3 KCNC1 KCNC4 KCND3 KCNJ12 KCNJ5 KCNK18 KCNV2 KCTD9 KDM1A KDM4A KDSR KIAA0753 KIAA1217 KIAA1671 KIAA2013 KIF11 KIF13B KIF20B KIF2C KIF5B KIFC3 KLF6 KLHL13 KLHL14 KLHL22 KLHL27 KMT2A KNCN KPNA1 KREMEN1 KSR1 L3MBTL4 LAMA1 LAMA3 LAMTOR1 LAMTOR5 LARP1B LARP4B LAYN LCK LEPROT LGALS9 LGI3 LHX8 LIG3 LIMK2 LIPG LIPT2 LMO4 LONRF1 LOXHD1 LOXL2 LPAR6 LPIN2 LRCH2 LRIF1 LRP4 LRP8 LRRC30 LRRC42 LRRC47 LRRC75A LRRC75B LRRC8D LRRIQ3 LTBP3 LUZP1 LYRM9 LYZL1 LZTR1 LZTS1 MAB21L1 MAD2L2 MAGI3 MAK16 MALRD1 MALT1 MAML2 MAP6 MAPK1 MAPK4 MAPRE2 MASTL MBD2 MBOAT4 MC4R MCAM MCOLN3 ME2 MED17 MEGF6 MEP1B METTL16 MEX3C MFN2 MFRP MFSD2A MFSD8 MGLL MGMT MIER1 MIGA1 MINK1 MINPP1 MIS12 MIX23 MLLT10 MMP11 MMP13 MMP20 MMP23B MN1 MOB1B MOB3B MON1B MOV10 MOV10L1 MPDU1 MPEG1 MPPE1 MPRIP MPZL2 MPZL3 MRE11 MRM3 MRPL1 MRPL37 MRPL40 MRPS31 MS4A4A MSANTD4 MSH4 MSL2 MSRA MSRB2 MSS51 MTCL1 MTF2 MTFP1 MTFR1L MTHFD2L MTHFR MTMR2 MTMR3 MTMR9 MTNR1A MTOR MUL1 MUTYH MYBBP1A MYCBP MYH1 MYL12B MYO18A MYO1C MYO3A MYO7A MYOM1 MYORG N4BP2L2 NAA38 NAA50 NAALAD2 NAALADL1 NADK NADSYN1 NALF2 NAPG NARS2 NAT1 NBEA NCAM1 NCOR1 NDC1 NDNF NDUFB4 NDUFC2 NDUFV2 NEBL NECTIN3 NEFM NEK3 NEK8 NETO1 NEURL1 NEXMIF NEXN NF1 NF2 NHERF4 NIPAL3 NIPSNAP1 NKAPD1 NKX2-6 NKX3-1 NLGN3 NLK NLRX1 NODAL NOL4 NOL6 NONO NOS2 NOTCH2 NOX4 NPAT NPC1 NPFFR2 NPHP3 NPHP4 NPM2 NPPA NPR2 NPY1R NRAS NRBF2 NRDC NRIP3 NRP1 NRXN2 NSUN4 NT5C1A NTN1 NTNG1 NUDT8 NUFIP2 NUMA1 NUP88 NXN NXPE3 OAF OLFM3 OLFM4 OMG ONECUT2 OPN4 OR1E1 OR2AT4 OR51E2 OR51I2 OR52E4 OR52K1 OR5K4 OSBP2 OSBPL1A OSBPL9 P2RX1 P2RX5 P2RX6 P4HA1 P4HA3 PABPC4 PACSIN3 PAFAH1B1 PAFAH1B2 PALMD PANK1 PANX1 PAPSS2 PAQR3 PARD3 PCCB PCGF5 PCSK7 PDE4B PDGFD PDLIM2 PDLIM5 PDS5B PDSS1 PDZD8 PEBP4 PES1 PEX10 PEX12 PFKP PGM1 PGM2L1 PGRMC2 PHF12 PHF13 PHLDB1 PHLDB2 PHLPP1 PHOX2A PHYHIPL PI4KA PIAS2 PICALM PIEZO1 PIGK PIGL PIGN PIH1D2 PIK3IP1 PIK3R3 PIM3 PIP4K2A PIPOX PISD PITPNA PITPNM3 PITRM1 PIWIL2 PIWIL3 PKN2 PLA2G3 PLAAT2 PLCH2 PLCXD2 PLD2 PLEKHA1 PLEKHA7 PLIN2 PLK3 PLK4 PLOD1 PLPPR4 PLPPR5 PLXDC2 PLXND1 PNOC POLA2 POLI POSTN POU2AF2 POU2F3 PPEF2 PPIE PPIF PPIH PPIL2 PPM1F PPP1R3C PPP2R1B PPP2R2A PPP2R3A PPP3CC PPP4R1 PRCP PRDM16 PRDM2 PRDM8 PRDX1 PRF1 PRKACB PRKCZ PRKG1 PRKG2 PRLHR PRMT6 PRODH PROK1 PRPF38B PRPF8 PRPS1 PRTFDC1 PSAP PTAFR PTBP2 PTCH2 PTCHD3 PTEN PTER PTF1A PTK2B PTP4A2 PTPRE PTPRF PTPRM PUS3 PWWP3B QTRT2 RAB12 RAB30 RAB31 RAB34 RAB38 RAB39A RAB6B RAB7A RABEP1 RABGGTB RAD51D RAD9A RADX RALBP1 RANBP1 RANGRF RAP1GAP2 RASGEF1B RASL10A RAVER2 RAX RBBP8 RBM15 RCAN3 RCBTB2 RCHY1 RCL1 RECK REEP3 RELCH RER1 RFFL RFLNB RHBDD3 RHO RHOBTB2 RHOC RHOG RILP RIOK3 RLF RMC1 RNF11 RNF122 RNF128 RNF152 RNF167 RNF169 RNF185 RNF214 RNF215 RNF220 RNF26 RNPC3 ROCK1 ROR1 RP1L1 RPA1 RPAIN RPAP2 RPE65 RPH3AL RPL36A RPL5 RPS6KA1 RPS8 RRP8 RSKR RSPH14 RSU1 RTKN2 RTN4R RTN4RL1 RTTN RUFY3 RUSC2 RXFP1 SAMD8 SARM1 SAT2 SCARB2 SCARF1 SCARF2 SCN2B SCN3B SCP2 SDF2L1 SDHD SEC14L2 SEC22A SEC24C SELENOF SELENOH SELENOM SELENON SENP3 SEPTIN5 SERBP1 SERPINA7 SERPIND1 SERPINF2 SERPING1 SERPINH1 SESN3 SETBP1 SEZ6 SF3A1 SFRP2 SGIP1 SGMS1 SGSM1 SGSM2 SH2D1A SH3GLB1 SH3PXD2A SHPK SHROOM3 SHTN1 SIDT2 SIK2 SIK3 SKI SKIDA1 SLC13A2 SLC13A5 SLC14A2 SLC16A1 SLC16A13 SLC16A4 SLC16A9 SLC18A1 SLC18A2 SLC1A7 SLC22A15 SLC25A1 SLC25A11 SLC25A15 SLC25A35 SLC25A37 SLC25A5 SLC2A1 SLC2A11 SLC35A3 SLC35D1 SLC35D4 SLC35F2 SLC36A4 SLC37A2 SLC39A14 SLC39A6 SLC3A2 SLC43A2 SLC44A5 SLC46A1 SLC47A1 SLC4A4 SLC5A9 SLC66A1 SLC6A17 SLC6A4 SLC6A9 SLC71A1 SLC7A2 SLC7A4 SLITRK5 SMAD4 SMARCA1 SMARCA2 SMARCAD1 SMARCB1 SMNDC1 SMTN SMTNL2 SNAP25 SNAP29 SNRPD3 SNX19 SNX7 SOCS6 SORBS3 SORCS3 SORL1 SORT1 SOX15 SPA17 SPAG17 SPAG6 SPAG7 SPART SPATA6 SPCS2 SPECC1 SPECC1L SPICE1 SPNS2 SRPRB SRRD SRRM1 SS18 SSBP3 SSH2 SSX2IP ST14 ST3GAL3 ST6GALNAC3 ST6GALNAC5 STAG1 STAG2 STAM STARD10 STARD13 STBD1 STC1 STEEP1 STIM1 STIP1 STMN4 STPG2 SUSD2 SVIL SYPL2 SYTL2 TAF1 TAF10 TAFA5 TAGLN TAGLN3 TANGO2 TAOK1 TAS1R1 TASOR2 TBC1D10A TBC1D12 TBC1D8B TBCEL TBX1 TCEANC2 TCN2 TECTA TEK TEKT1 TENM1 TENM4 TESK2 TEX55 TF TGIF1 TH THAP12 THAP6 THOC1 THRSP THYN1 TIMM21 TIMM22 TIMM8B TLCD2 TLCD4 TLCD5 TM7SF2 TMCC1 TMEM108 TMEM125 TMEM132E TMEM200C TMEM25 TMEM26 TMEM51 TMEM53 TMEM54 TMEM59 TMEM8B TMEM97 TMPRSS13 TMPRSS4 TMPRSS5 TMPRSS7 TMX3 TNFAIP1 TNFRSF10A TNFRSF11A TNFRSF14 TNFSF12-TNFSF13 TNKS TNNI3K TOE1 TOP3B TOPBP1 TP53 TP53I13 TP73 TPP1 TPRG1L TRAF4 TRAPPC4 TRARG1 TRDMT1 TRH TRIM3 TRIM33 TRMT2A TRMT9B TRNAU1AP TRPC4 TRPV1 TSKU TSPAN15 TSR1 TTC12 TTC19 TTC39A TTI2 TUBB6 TUT4 TWSG1 TXNDC12 TXNDC17 TXNRD2 TYR TYW3 UBA5 UBAP2 UBASH3B UBE2G1 UBE2L3 UBE4A UBIAD1 UFD1 UGT2A1 UGT2B10 UNC119 UNC13B UNC45B UNC5C UNC5D UPB1 UPK3A UPRT UROD USF3 USP14 USP2 USP33 UTP14C VAPA VAV3 VAX1 VCAM1 VCP VDAC2 VIM VMA12 VPREB1 VPS26B VPS4B VPS53 VSTM5 VTN WAC WAPL WDFY3 WDR37 WDR44 WDR47 WDR81 WLS WNT11 WNT2B WRAP73 WSB1 WSCD1 XAF1 XBP1 XKR6 YBX1 YDJC YES1 YIPF1 YME1L1 YPEL1 YTHDC1 YTHDF2 YWHAE ZBTB14 ZBTB16 ZBTB20 ZBTB44 ZCCHC2 ZDHHC2 ZDHHC23 ZDHHC8 ZEB1 ZFPL1 ZFYVE9 ZIC2 ZMAT5 ZMPSTE24 ZMYM1 ZMYM4 ZMYND11 ZMYND12 ZNF365 ZNF395 ZNF593 ZNF644 ZNF703 ZNG1A ZNRF1 ZNRF3 ZPLD1 ZRANB1 ZSWIM5 ZSWIM7 ZYG11B ZZEF1 ZZZ3
